Paper: PMC8152005
Source: Rummagene, which extracts columns of genes from supplementary tables. Genes are given as human symbols even where the study used another organism, and not in the table's order.

Column: pharmaceuticals-14-00442.nxml--Target
Caption: areas fuel the pipeline of ADCs in the clinic. Table 3, Table 4 and **Table 5**  ADCs in late clinical development with a radioisotope as drug payload and their key featurescarbonic anhydrase IXMUC-1CD45B7-H3PSMAFOLH1CD37Lipid raftHER-2CD20
Genes (6): FOLH1, ERBB2, CD276, PTPRC, CD37, MUC1
